Paper: PMC9124591
Source: Rummagene, which extracts columns of genes from supplementary tables. Genes are given as human symbols even where the study used another organism, and not in the table's order.

Column: ofac155_suppl_supplementary_material.docx-1-Main_Effects; ofac155_suppl_supplementary_material.docx-1-Interaction
Caption: for both VL and smoking, most biomarkers were similar between the 2 EDDI-to-ENR groups (**Supplementary Table 1**)  Click here for additional data file
Genes (7): IL1B, IL2, TNF, IL7, IL10, IL6, IFNA1
